Paper: PMC9291976
Source: Rummagene, which extracts columns of genes from supplementary tables. Genes are given as human symbols even where the study used another organism, and not in the table's order.

Column: JTH-19-2612-s004.xlsx-ALL-Unnamed_2
Caption: 14 countries across the world (North and South America, Europe, Asia and Oceania; Table **S2**)  Tab S2  Click here for additional data file
Genes (66): ABCC4 ABCG5 ABCG8 ACTN1 ADAMTS13 ANKRD26 AP3B1 AP3D1 CYCS DIAPH1 ETV6 F10 F11 F13B F2 F5 F7 F8 F9 FGA FGB FGG FLI1 FLNA GATA1 GFI1B GNE GP1BA GP1BB GP6 GP9 HPS1 HPS3 HPS4 HPS5 HPS6 HRG IKZF5 ITGA2B ITGB3 LYST MECOM MPIG6B MPL MYH9 NBEAL2 P2RY12 PIGA PLG PROC PROS1 RASGRP2 RBM8A RUNX1 SERPINC1 SERPIND1 SERPINE1 SLFN14 STIM1 TBXA2R TBXAS1 THBD THPO TUBB1 VWF WAS
